Paper: PMC9808372
Source: Rummagene, which extracts columns of genes from supplementary tables. Genes are given as human symbols even where the study used another organism, and not in the table's order.

Column: 3.nxml--Notch_ligand_or_receptor
Caption: oncogenic or tumor-suppressive functions depending on the type of cancer (refs. 5, 8, 9; **Table 1**)  Summary of the functions of Notch ligands and receptors in various types of cancerDLL1DLL3DLL4JAG1JAG2Notch1Notch2Notch3Notch4
Genes (5): JAG2, DLL4, DLL1, JAG1, DLL3
